Paper: PMC10821224
Source: Rummagene, which extracts columns of genes from supplementary tables. Genes are given as human symbols even where the study used another organism, and not in the table's order.

Column: pharmaceuticals-17-00009.nxml-Table_1-Gene
Genes (9): GCLC, CAT, GAPDH, NQO1, HMOX1, SOD1, PDGFD, PDGFA, PDGFC
